Paper: PMC5870249
Source: Rummagene, which extracts columns of genes from supplementary tables. Genes are given as human symbols even where the study used another organism, and not in the table's order.

Column: 12917_2018_Article_1413.nxml--Antibody
Caption: Fluorescence-activated cell sorting (FACS) was used to characterize fAd-MSCs from passage **2**  Antibodies used for flow cytometryCD29CD34CD44CD45CD73CD90MHC-IMHC-IISTRO-1Anti-mouse IgM
Genes (6): PTPRC, CD34, CD44, NT5E, ITGB1, THY1
